Gene lists read by software from the paper's tables and supplementary files (Rummagene). Names were converted to human gene symbols, whatever the organism studied; row order is not kept.

Genes (8): ASIC3, ATF3, CX3CL1, MT-CO2, NGF, NTRK1, SCN11A, TACR1
Column: main.nxml--Gene
Caption: genes, ATF3 and CX3CL1 were significantly up-regulated in the DRG (1.639-fold and 1.069-fold, respectively; **Table 3**)  Gene expression results for dorsal root ganglia and dorsal horn samples collected from degenerative joint disease-affected cats compared to clinically healthy control catsDorsal root gangliaASIC3ATF3COX2CX3XL1NAV1.7NAV1.8NAV1.9NGFNK1RTNFαTRKADorsal hornCX3CL1

Paper: PMC7129418
